Paper: PMC2519076
Source: Rummagene, which extracts columns of genes from supplementary tables. Genes are given as human symbols even where the study used another organism, and not in the table's order.

Column: 1476-4598-7-65.nxml--Gene
Caption: library (data not shown) and because of high-level expression of parafibromin in heart tissue [**1**]  Yeast Two-hybrid Library ScreeningACTN2FHL2DESDMPKCLTCL1EEA1
Genes (6): ACTN2, CLTCL1, DES, DMPK, EEA1, FHL2
